Paper: PMC4100556
Gene lists read by software from the paper's tables and supplementary files (Rummagene). Names were converted to human gene symbols, whatever the organism studied; row order is not kept.

Column: NIHMS511372-supplement-11.xls-Fig_1h_and_i-Fig_1h_and_i_Differentially_Expressed_Human_Genes_from_Heterokaryon_NOISeq_analysis_cutoff_0_8_859_gene_total
Genes (624): AFG3L2 HAPLN3 RPS6KA1 CYP2U1 SDC1 C6orf62 SPATA31C1 RPS27A BCL6 NFKBIZ DHRS2 PIM1 IGF1R KIF22 ZC3H12A CDK1 CAMK2G TRIM55 KDM4E RETSAT ABTB2 CLDND1 JPH4 DES FRAT2 NAMPT HES6 TSR2 PARP1 SNN FRMD5 LSM2 MTFMT CYTL1 TRIM64B STK4 SERPINB5 S100A4 FUCA1 NUDT17 GMNN S100P GRAMD2A POLR1D ATG16L2 SLC25A19 EIF4EBP3 CDCA8 ABCG4 NGFR SRGAP2 MRPL33 MRNIP PSIP1 CCDC34 HMGB3 UBE2H FOLR1 SLC25A5 NFATC2IP GRHL3 MOV10 CD52 EIF3M NGF TKTL1 EFNB1 YPEL2 LRIG1 CST6 NHERF1 ELOVL3 GLS2 ETS1 KCNK6 MKNK2 PTTG1 AKR1A1 IL6 SDC4 GNPDA1 SCGB1A1 GADD45A PRAMEF1 AGBL5 NECTIN4 HS1BP3 IFI27L1 LRRC28 RIOK3 G0S2 CLCA2 DEF6 NPEPPS MT1X PLTP SPINT1 NCOA4 ATP5PO ST6GAL1 SLC25A15 AHCY GEMIN2 PLEKHF1 CENPH CRIPTO RAB9A PMAIP1 THSD1 PHLDB2 POLR2H MAD2L2 TRAK1 CELSR2 CXCL6 PTAFR CXCL12 PPP1R3C CNNM4 SLC29A1 KRT18 CPSF4 PADI4 NASP DTX4 ABCA1 SNX2 PHYH RNASE1 STXBP2 MGME1 BCL2L11 MOCOS PTPRU RFPL4B ANKRD10 NOPCHAP1 PPP1R14A METTL27 GPX1 KIF2C NRBF2 CENPW SLC34A2 DBP RALGAPB SOCS1 RAB31 OCIAD2 SUSD3 ESPL1 SLC6A6 ANKRD53 NLRP1 ITPR3 TMEM63B SPAG5 SPMIP9 KCNN4 CCT8 CLDN4 INPP5D TINAGL1 PALM ABLIM1 BLVRB SLC48A1 CORO6 TMEM52 ARID3B MED20 RNPEP BTG3 TREM2 ADAP2 B3GNT7 CAPG NEU1 CDC25C BIRC5 GGH PPL SPATA31C2 SH2D2A SIGLEC14 RAD51C PRAP1 NR1H3 JAG1 RAB26 ME2 APOBEC3D RBM38 H1-10 JARID2 ETV7 SUSD6 MICALL1 MBD3L2 PRDX1 RHBDF2 ARL6IP1 PSTPIP2 PDLIM1 CRABP2 ST14 PSMA6 GPC2 TRIM43 PADI2 KHDC1L FGF11 PCCA TAF3 RSL24D1 SERPINE2 CEACAM1 SLX4IP FBXO41 PPM1D CCN1 SNCG PITHD1 RBM6 GNMT TMEM40 C22orf39 NTPCR ECHDC3 CCDC3 ZSCAN21 CORO2A DEMA1 PID1 RPL21 ALDH4A1 GSS FOS TM7SF3 REC8 NDRG1 DUSP11 FLCN AMER1 BAK1 ALDH7A1 EFCAB11 SFN CMSS1 EBI3 SEMA4F MARCHF8 S100A1 KIAA1217 PPM1J DDB2 ICAM4 TPD52L1 CD74 PRCP PLAAT3 SFXN2 SLC25A4 DDIT4 KLF11 GDF15 PRSS3 ARRDC4 KRT19 NKX2-5 GM2A HMCES LYRM9 MAD2L1 DHRS11 ADH5 ACY1 GUSB RNF19B HMGB2 APOBEC3B WHRN CCDC117 CADM4 UGCG LFNG KLF4 C19orf33 H2AC25 FBXO2 REEP2 WFDC2 PRXL2A TIMP3 MYC ETV3 SPIDR CYTH1 NATD1 GINS4 POU2F2 KRT7 SNRPG NHSL3 POU5F1 POLR2D TRIM49D2 ACTC1 CRY2 SEPTIN4 PTBP3 PABPC1L CES3 ACYP1 CMBL RYK TRIM43B PLD1 RPLP0 DGKA HSPB2 LANCL1 NYNRIN TNNT1 GCHFR SLC39A14 VAMP8 BLMH CDC37L1 NUP37 RUMY4 RNF168 SESN2 H3-3B EPS8L2 PLLP TMEM243 NEURL2 RFPL4A FNBP1 FBXO44 ANXA3 TP53I3 ENTPD6 COQ8A NINJ1 SPP1 RALGDS TRIM49C POLR3GL ADORA2B SLC37A4 RRAD HIC2 ATP5MJ DPYSL2 FNBP1L LSP1 GINS1 UBE2C TROAP ALDH1A3 AKR1E2 CCNA2 CASP6 TNFSF9 ZC3H8 PIDD1 TMEM256 CSNK2A2 IMPA2 CPT2 PDP1 TMEM91 CLP1 BBC3 PCNP SEMA3B PCK2 RPS10-NUDT3 TUBB4A LAPTM4B H1-0 IP6K3 ZNF488 CA7 BTBD10 CEL CCS C22orf23 CCNB2 SETD3 ZNF79 RILPL2 TGFB2 ESD PIM3 WASHC3 MDFI CCL3 NUAK2 SLC2A8 MMD TCOF1 MATN3 GJB5 ABCB6 ATF3 ERMP1 TOP2A PRODH IFFO2 SLC12A8 SAA2 ARHGAP19 CYP2S1 LEUTX PHF7 RPL39 NPR2 LSM7 LAPTM5 GID8 ZNF687 PCNA CKB PEAR1 NEFH HBA1 MTIF2 LIMK2 SLC52A1 ASTN2 IGFBP2 NPM2 C12orf76 PRAMEF11 ITIH5 GPN3 TOR2A SDHA ZNF385A POMZP3 FRMD8 SUGCT ALPK3 CGREF1 IFT20 SERPINB1 SUPT16H FGGY MTURN PAQR4 RPL39L CLDN6 BAIAP2L1 MTA2 ANKLE1 GPX3 CRYAB ARRB1 LPIN3 TGIF1 TRIM48 ANKRD1 TMEM88 SGF29 HUWE1 ARAP1 FTL SAA1 S100A14 RPS20 ADAMTSL4 UBE2S PODXL GNPAT TUFT1 CRIP1 DNAJB5 ZFP36L2 AJUBA TMEM37 ISG20 SVBP MTNAP1 EI24 RBM14-RBM4 SUSD2 RHOD TNFRSF10A PLK3 MRPS33 SLC4A11 NECTIN1 MYEOV CKS2 CMTM4 FEZ1 LIG1 TUSC2 CPXM1 DPYSL3 ABI3 AMOTL1 GRB7 COXFA4L3 CARHSP1 DHTKD1 ELF3 AKR1B10 NMB LSM3 ANKHD1 VARS2 HROB MYO1E CLEC17A DYNLT4 TRAF4 PPY TYMP COL7A1 CES1 DENND10 DRAXIN DNMT3B HES2 PLCL2 GIT1 SESN1 CCNA1 SPATA25 ZSCAN4 PGF SERP2 CLDN11 NUF2 GALE TCEA3 ATP1A1 FAM171B TRIM3 VWCE APLP1 SLC43A3 CEP170B PSMA2 FAM110A JUND FLNB TLCD1 FOSL2 ZNF185 CTSH RPIA YPEL3 TUBA4A MIF4GD IL23A SPINT2 NDE1 TBC1D22B IER5 UCP2 KHK SNAI3 LARGE2 NEFL DPY30 TPX2 HSPA12A ANKRD33B PADI3 UBE2T SACK1D ALPG P4HA2 MMP9 STARD10 LYNX1 DUSP5 RCC2 ABAT VSIR CLDN7 FHL2 ADA PNP FANCG S100A10 SPATA18 ALPL RBPMS2 GGT1 F11R HILPDA INHBA CDIP1 CYP26B1 HAUS4 MEF2B IST1 SPC24 FCHSD2 NIT1 TIMP4 EPHA2 DDR1 TXNIP CHAF1B LAMP3 RGMA DLGAP5 TGS1 MAN2B1 OFD1 RPLP1 RBKS CCDC28A CDC25B ACER2 MIS18A LYPLA1

Column: NIHMS511372-supplement-11.xls-Fig_1h_and_i-Unnamed_2
Genes (196): PPARD OSBPL5 ARHGDIA PLBD2 SRPX2 TCEAL1 CCNQ NDUFS8 PTDSS1 POLR2J3 RAB3A SSU72 NUPR1 RTL8C ZNRD2 TAGLN2 NPDC1 EFEMP1 ARHGEF40 DPM3 CTDSP1 SLC1A5 MRGPRF PIEZO1 BASP1 GTPBP6 PAMR1 PCDH18 UBQLN2 CCDC124 FILIP1L NID2 ATAD3B ID2 DNLZ DRP2 NAV1 MCRIP1 PTN NEXN USF2 NOL6 DCTN6 NME4 RNH1 FGFRL1 CD151 WFS1 NTM POLR3H CHRM2 SERINC2 CCND1 TUBB3 SCFD2 PLSCR3 DNAJC17 ARMCX1 CD248 THY1 TFPI MVK EMILIN1 CLEC11A GLIPR1 ANO4 PGAP4 SDF2L1 CHPF TUBA1A ZBTB7A NR2F2 MAGED4B TRPV2 SLC38A5 MMP3 WNT16 TLE5 RABEP2 HM13 MFAP4 PQBP1 CBX6 FIBIN ZNF768 CKAP4 MYL9 CDC42EP1 ATP5F1D METRNL MXRA8 TIMP2 C1orf54 SPON2 FZD1 RTL8B SLC39A13 MAGED1 CDC37 CTHRC1 GPX8 TNFRSF11B COL13A1 GPR137B SCUBE3 CCDC9B NR2F1 SOCS2 RTN4 PITX1 RCN3 LRCH4 COL12A1 LPAR1 TWIST2 FIBCD1 DKK3 PRR16 COL15A1 BPGM PLPPR2 GALNT5 TBXA2R RPTOR SMARCD3 ASPH SMAP2 BDKRB1 P3H3 PRDM8 ENG PTMS QSOX2 LOXL1 NUDT3 TSR3 GAS6 ZC3H7B SAMD14 CAVIN3 DCN LRRC17 CCDC107 PCDHGA4 UCHL1 PCDHGA2 CLEC14A ADAMTS1 MMP1 CREB3L1 DUSP3 NFIX SYDE1 CHPF2 ZNF576 EMP3 NCLN SEMA3A HSPB6 LOC728392 RAVER1 MFSD12 PCDHGB3 PLOD3 ANKRD52 GADD45GIP1 ACBD6 NAV3 AKT1S1 MGLL NFIC LTBP1 ATN1 LGALS1 NHERF2 KLC2 RBM3 GRINA CNN1 DIRAS1 EXOSC4 CLMP GPR176 COMT RGCC PTGS1 CFAP36 ANPEP PYCR1 GALNS PXDN IFITM2 COL8A1 DDR2 HSPBP1 WFDC1
